Paper: PMC10013202 (part 2 of 3)
Source: Rummagene, which extracts columns of genes from supplementary tables. Genes are given as human symbols even where the study used another organism, and not in the table's order.

Column: crc-22-0397-s02.xlsx-Hypermethylated_DDCSvCS_IDHmut-Unnamed_87
Caption: with pathways in G2–M checkpoint, E2F and MYC targets, and inflammatory/cytokine responses (Fig. 7B; **Supplementary Table S1**)  Gene set enrichment analysis  Click here for additional data file
Genes (9): MEIS2 NDUFS2 NME1 NOP16 P4HA1 PDGFA POLD4 RAPGEF6 ZBTB17

Column: crc-22-0397-s02.xlsx-Hypermethylated_DDCSvCS_IDHmut-Unnamed_88
Caption: with pathways in G2–M checkpoint, E2F and MYC targets, and inflammatory/cytokine responses (Fig. 7B; **Supplementary Table S1**)  Gene set enrichment analysis  Click here for additional data file
Genes (9): CHAC1 LSM7 MKI67 NDUFS3 ORC2 PLK1 PRDX1 RAD51 TM7SF3

Column: crc-22-0397-s02.xlsx-Hypermethylated_DDCSvCS_IDHmut-Unnamed_89
Caption: with pathways in G2–M checkpoint, E2F and MYC targets, and inflammatory/cytokine responses (Fig. 7B; **Supplementary Table S1**)  Gene set enrichment analysis  Click here for additional data file
Genes (9): ANLN CALR MNAT1 NDUFV1 PA2G4 PHB1 PMM1 RAD52 RDH11

Column: crc-22-0397-s02.xlsx-Hypermethylated_DDCSvCS_IDHmut-Unnamed_90
Caption: with pathways in G2–M checkpoint, E2F and MYC targets, and inflammatory/cytokine responses (Fig. 7B; **Supplementary Table S1**)  Gene set enrichment analysis  Click here for additional data file
Genes (9): CEP192 MYBL2 NDUFS4 PCNA POLH RALA SLC25A3 SLC7A5 UCHL5

Column: crc-22-0397-s02.xlsx-Hypermethylated_DDCSvCS_IDHmut-Unnamed_91
Caption: with pathways in G2–M checkpoint, E2F and MYC targets, and inflammatory/cytokine responses (Fig. 7B; **Supplementary Table S1**)  Gene set enrichment analysis  Click here for additional data file
Genes (9): ATP6V1D DDIT4 JPT1 MAP1S MYC NDUFS6 NOP14 POLD2 REV3L

Column: crc-22-0397-s02.xlsx-Hypermethylated_DDCSvCS_IDHmut-Unnamed_92
Caption: with pathways in G2–M checkpoint, E2F and MYC targets, and inflammatory/cytokine responses (Fig. 7B; **Supplementary Table S1**)  Gene set enrichment analysis  Click here for additional data file
Genes (9): BANF1 CCDC88A LUC7L3 NASP NDUFS8 PPIA RETSAT RFC2 UFM1

Column: crc-22-0397-s02.xlsx-Hypermethylated_DDCSvCS_IDHmut-Unnamed_93
Caption: with pathways in G2–M checkpoint, E2F and MYC targets, and inflammatory/cytokine responses (Fig. 7B; **Supplementary Table S1**)  Gene set enrichment analysis  Click here for additional data file
Genes (9): ATP5MC1 ATP6V0D1 CEP72 NDUFV2 NOL8 NUCLEOLIN PLK1 PPM1G RFC3

Column: crc-22-0397-s02.xlsx-Hypermethylated_DDCSvCS_IDHmut-Unnamed_94
Caption: with pathways in G2–M checkpoint, E2F and MYC targets, and inflammatory/cytokine responses (Fig. 7B; **Supplementary Table S1**)  Gene set enrichment analysis  Click here for additional data file
Genes (9): CDK5RAP2 NEK2 NHP2 NOLC1 OAT PDK1 PNN RFC4 STEAP3

Column: crc-22-0397-s02.xlsx-Hypermethylated_DDCSvCS_IDHmut-Unnamed_95
Caption: with pathways in G2–M checkpoint, E2F and MYC targets, and inflammatory/cytokine responses (Fig. 7B; **Supplementary Table S1**)  Gene set enrichment analysis  Click here for additional data file
Genes (9): EIF2AK3 FGD6 NOTCH2 NUDT15 OGDH PFKL POLD1 PSMA1 RFC5

Column: crc-22-0397-s02.xlsx-Hypermethylated_DDCSvCS_IDHmut-Unnamed_96
Caption: with pathways in G2–M checkpoint, E2F and MYC targets, and inflammatory/cytokine responses (Fig. 7B; **Supplementary Table S1**)  Gene set enrichment analysis  Click here for additional data file
Genes (9): CPAP FBXW7 GOSR2 NUMA1 OPA1 PGM1 POLD2 PSMA2 RPA2

Column: crc-22-0397-s02.xlsx-Hypermethylated_DDCSvCS_IDHmut-Unnamed_97
Caption: with pathways in G2–M checkpoint, E2F and MYC targets, and inflammatory/cytokine responses (Fig. 7B; **Supplementary Table S1**)  Gene set enrichment analysis  Click here for additional data file
Genes (9): ATP5F1A KIF15 NUP98 PIDD1 PLK1 POLE PSMA4 RPA3 SKIC3

Column: crc-22-0397-s02.xlsx-Hypermethylated_DDCSvCS_IDHmut-Unnamed_98
Caption: with pathways in G2–M checkpoint, E2F and MYC targets, and inflammatory/cytokine responses (Fig. 7B; **Supplementary Table S1**)  Gene set enrichment analysis  Click here for additional data file
Genes (9): ACO2 CDKN2AIP DDIT4 EDEM1 ING3 ODF2 PREX1 PSMA6 SDCBP

Column: crc-22-0397-s02.xlsx-Hypermethylated_DDCSvCS_IDHmut-Unnamed_99
Caption: with pathways in G2–M checkpoint, E2F and MYC targets, and inflammatory/cytokine responses (Fig. 7B; **Supplementary Table S1**)  Gene set enrichment analysis  Click here for additional data file
Genes (9): ALS2 EIF4A3 H2AJ ORC5 OXA1L PPA1 PPP1R8 PSMB2 SRSF6

Column: crc-22-0397-s02.xlsx-Hypermethylated_DDCSvCS_IDHmut-Unnamed_100
Caption: with pathways in G2–M checkpoint, E2F and MYC targets, and inflammatory/cytokine responses (Fig. 7B; **Supplementary Table S1**)  Gene set enrichment analysis  Click here for additional data file
Genes (9): ANKRA2 ATP5F1B CDCA8 MARK4 MRPL40 PAFAH1B1 PPIA PSMB3 TATDN2

Column: crc-22-0397-s02.xlsx-Hypermethylated_DDCSvCS_IDHmut-Unnamed_101
Caption: with pathways in G2–M checkpoint, E2F and MYC targets, and inflammatory/cytokine responses (Fig. 7B; **Supplementary Table S1**)  Gene set enrichment analysis  Click here for additional data file
Genes (8): ATP5F1C JPT1 MAP2K3 PXN RAB40C SNAPC4 STARD7 UBR7

Column: crc-22-0397-s02.xlsx-Hypermethylated_DDCSvCS_IDHmut-Unnamed_102
Caption: with pathways in G2–M checkpoint, E2F and MYC targets, and inflammatory/cytokine responses (Fig. 7B; **Supplementary Table S1**)  Gene set enrichment analysis  Click here for additional data file
Genes (8): ATP5F1D BAK1 DEPDC1 NUSAP1 PSMA3 PSMC4 RASA1 SSRP1

Column: crc-22-0397-s02.xlsx-Hypermethylated_DDCSvCS_IDHmut-Unnamed_103
Caption: with pathways in G2–M checkpoint, E2F and MYC targets, and inflammatory/cytokine responses (Fig. 7B; **Supplementary Table S1**)  Gene set enrichment analysis  Click here for additional data file
Genes (8): LYAR MAP3K20 MRPL35 PSMA4 PSMC6 PTPN14 RASA2 SUPT5H

Column: crc-22-0397-s02.xlsx-Hypermethylated_DDCSvCS_IDHmut-Unnamed_104
Caption: with pathways in G2–M checkpoint, E2F and MYC targets, and inflammatory/cytokine responses (Fig. 7B; **Supplementary Table S1**)  Gene set enrichment analysis  Click here for additional data file
Genes (8): ASF1B ATP6V1D PLK1 PNO1 PSMD1 PTPRE RFC1 TAF6

Column: crc-22-0397-s02.xlsx-Hypermethylated_DDCSvCS_IDHmut-Unnamed_105
Caption: with pathways in G2–M checkpoint, E2F and MYC targets, and inflammatory/cytokine responses (Fig. 7B; **Supplementary Table S1**)  Gene set enrichment analysis  Click here for additional data file
Genes (7): ATP5F1E PML PRKDC PSMB5 PSMD3 ROCK1 TAF9

Column: crc-22-0397-s02.xlsx-Hypermethylated_DDCSvCS_IDHmut-Unnamed_106
Caption: with pathways in G2–M checkpoint, E2F and MYC targets, and inflammatory/cytokine responses (Fig. 7B; **Supplementary Table S1**)  Gene set enrichment analysis  Click here for additional data file
Genes (8): ATP5PB BCR POLE POLE4 PSMC2 PSMD7 RAD51C TAF10

Column: crc-22-0397-s02.xlsx-Hypermethylated_DDCSvCS_IDHmut-Unnamed_107
Caption: with pathways in G2–M checkpoint, E2F and MYC targets, and inflammatory/cytokine responses (Fig. 7B; **Supplementary Table S1**)  Gene set enrichment analysis  Click here for additional data file
Genes (8): ATP5MC1 CLIP1 KIF15 NUP107 PSMC4 PSMD8 RALGDS TAF12

Column: crc-22-0397-s02.xlsx-Hypermethylated_DDCSvCS_IDHmut-Unnamed_108
Caption: with pathways in G2–M checkpoint, E2F and MYC targets, and inflammatory/cytokine responses (Fig. 7B; **Supplementary Table S1**)  Gene set enrichment analysis  Click here for additional data file
Genes (8): ATP6V1H ITSN1 KNL1 LSM2 PSMC6 RAP2B SPC25 TARBP2

Column: crc-22-0397-s02.xlsx-Hypermethylated_DDCSvCS_IDHmut-Unnamed_109
Caption: with pathways in G2–M checkpoint, E2F and MYC targets, and inflammatory/cytokine responses (Fig. 7B; **Supplementary Table S1**)  Gene set enrichment analysis  Click here for additional data file
Genes (7): BARD1 ELOA PDHB PLEKHG2 PSMD12 RAN RB1

Column: crc-22-0397-s02.xlsx-Hypermethylated_DDCSvCS_IDHmut-Unnamed_110
Caption: with pathways in G2–M checkpoint, E2F and MYC targets, and inflammatory/cytokine responses (Fig. 7B; **Supplementary Table S1**)  Gene set enrichment analysis  Click here for additional data file
Genes (8): PDK4 PSMD13 PURA RAD1 RANBP1 RPL18 SOS1 TK2

Column: crc-22-0397-s02.xlsx-Hypermethylated_DDCSvCS_IDHmut-Unnamed_111
Caption: with pathways in G2–M checkpoint, E2F and MYC targets, and inflammatory/cytokine responses (Fig. 7B; **Supplementary Table S1**)  Gene set enrichment analysis  Click here for additional data file
Genes (7): ATP5MC2 PSPH RAD21 RFC4 RPS12 SPTBN1 TP53

Column: crc-22-0397-s02.xlsx-Hypermethylated_DDCSvCS_IDHmut-Unnamed_112
Caption: with pathways in G2–M checkpoint, E2F and MYC targets, and inflammatory/cytokine responses (Fig. 7B; **Supplementary Table S1**)  Gene set enrichment analysis  Click here for additional data file
Genes (8): ABCE1 ARID4A ATP5ME BCAT1 BRCA2 RAD51C RRAD TYMS

Column: crc-22-0397-s02.xlsx-Hypermethylated_DDCSvCS_IDHmut-Unnamed_113
Caption: with pathways in G2–M checkpoint, E2F and MYC targets, and inflammatory/cytokine responses (Fig. 7B; **Supplementary Table S1**)  Gene set enrichment analysis  Click here for additional data file
Genes (8): ATP5PF QDPR RAN RBL1 RPL6 RXRA STAU1 UMPS

Column: crc-22-0397-s02.xlsx-Hypermethylated_DDCSvCS_IDHmut-Unnamed_114
Caption: with pathways in G2–M checkpoint, E2F and MYC targets, and inflammatory/cytokine responses (Fig. 7B; **Supplementary Table S1**)  Gene set enrichment analysis  Click here for additional data file
Genes (8): AURKA CCND1 RAB1A RANBP1 RPL18 SDC1 SLC25A3 XPC

Column: crc-22-0397-s02.xlsx-Hypermethylated_DDCSvCS_IDHmut-Unnamed_115
Caption: with pathways in G2–M checkpoint, E2F and MYC targets, and inflammatory/cytokine responses (Fig. 7B; **Supplementary Table S1**)  Gene set enrichment analysis  Click here for additional data file
Genes (8): AEN NELFE PHYH RFC1 RIT1 RPL22 TBCD UPF1

Column: crc-22-0397-s02.xlsx-Hypermethylated_DDCSvCS_IDHmut-Unnamed_116
Caption: with pathways in G2–M checkpoint, E2F and MYC targets, and inflammatory/cytokine responses (Fig. 7B; **Supplementary Table S1**)  Gene set enrichment analysis  Click here for additional data file
Genes (8): ATP6V0C BUB1 ELOVL5 EPS8L2 MRPL23 RFC2 RPA2 VPS37B

Column: crc-22-0397-s02.xlsx-Hypermethylated_DDCSvCS_IDHmut-Unnamed_117
Caption: with pathways in G2–M checkpoint, E2F and MYC targets, and inflammatory/cytokine responses (Fig. 7B; **Supplementary Table S1**)  Gene set enrichment analysis  Click here for additional data file
Genes (8): ATP6V1C1 BMP2 ELL RFC3 RPA1 RPL34 SFPQ TIAM1

Column: crc-22-0397-s02.xlsx-Hypermethylated_DDCSvCS_IDHmut-Unnamed_118
Caption: with pathways in G2–M checkpoint, E2F and MYC targets, and inflammatory/cytokine responses (Fig. 7B; **Supplementary Table S1**)  Gene set enrichment analysis  Click here for additional data file
Genes (8): ATP6V1E1 POLR3GL RPA1 RPLP0 RPN1 SLC3A2 SRSF1 TOP2A

Column: crc-22-0397-s02.xlsx-Hypermethylated_DDCSvCS_IDHmut-Unnamed_119
Caption: with pathways in G2–M checkpoint, E2F and MYC targets, and inflammatory/cytokine responses (Fig. 7B; **Supplementary Table S1**)  Gene set enrichment analysis  Click here for additional data file
Genes (8): ATP6V0B RAE1 RPA2 RPS3 RRM2 SP1 SRSF2 TRIO

Column: crc-22-0397-s02.xlsx-Hypermethylated_DDCSvCS_IDHmut-Unnamed_120
Caption: with pathways in G2–M checkpoint, E2F and MYC targets, and inflammatory/cytokine responses (Fig. 7B; **Supplementary Table S1**)  Gene set enrichment analysis  Click here for additional data file
Genes (8): CYCS EDF1 RPA3 RPS5 SC5D ST14 TRA2B TSC1

Column: crc-22-0397-s02.xlsx-Hypermethylated_DDCSvCS_IDHmut-Unnamed_121
Caption: with pathways in G2–M checkpoint, E2F and MYC targets, and inflammatory/cytokine responses (Fig. 7B; **Supplementary Table S1**)  Gene set enrichment analysis  Click here for additional data file
Genes (8): POLR2F RNMT RPS10 RRM2 SCD SLC7A1 TAP1 TTK

Column: crc-22-0397-s02.xlsx-Hypermethylated_DDCSvCS_IDHmut-Unnamed_122
Caption: with pathways in G2–M checkpoint, E2F and MYC targets, and inflammatory/cytokine responses (Fig. 7B; **Supplementary Table S1**)  Gene set enrichment analysis  Click here for additional data file
Genes (8): BTG1 POR RRM1 SHMT2 SLC12A2 SRSF1 TAF1C TUBA4A

Column: crc-22-0397-s02.xlsx-Hypermethylated_DDCSvCS_IDHmut-Unnamed_123
Caption: with pathways in G2–M checkpoint, E2F and MYC targets, and inflammatory/cytokine responses (Fig. 7B; **Supplementary Table S1**)  Gene set enrichment analysis  Click here for additional data file
Genes (8): GTF3C5 PDP1 SLC1A5 SMARCC1 SRSF1 SRSF2 TGFA VCL

Column: crc-22-0397-s02.xlsx-Hypermethylated_DDCSvCS_IDHmut-Unnamed_124
Caption: with pathways in G2–M checkpoint, E2F and MYC targets, and inflammatory/cytokine responses (Fig. 7B; **Supplementary Table S1**)  Gene set enrichment analysis  Click here for additional data file
Genes (8): EZR POM121 RETSAT SLC2A1 SNRPD1 SRSF2 TGFB1 TRA2B

Column: crc-22-0397-s02.xlsx-Hypermethylated_DDCSvCS_IDHmut-Unnamed_125
Caption: with pathways in G2–M checkpoint, E2F and MYC targets, and inflammatory/cytokine responses (Fig. 7B; **Supplementary Table S1**)  Gene set enrichment analysis  Click here for additional data file
Genes (8): CLIP2 RBX1 RHOT1 SHMT1 SLC6A6 SQLE SRSF3 TP53

Column: crc-22-0397-s02.xlsx-Hypermethylated_DDCSvCS_IDHmut-Unnamed_126
Caption: with pathways in G2–M checkpoint, E2F and MYC targets, and inflammatory/cytokine responses (Fig. 7B; **Supplementary Table S1**)  Gene set enrichment analysis  Click here for additional data file
Genes (7): ARHGAP10 BRCA2 GINS3 MRPS22 SQLE SRSF7 TPD52L1

Column: crc-22-0397-s02.xlsx-Hypermethylated_DDCSvCS_IDHmut-Unnamed_127
Caption: with pathways in G2–M checkpoint, E2F and MYC targets, and inflammatory/cytokine responses (Fig. 7B; **Supplementary Table S1**)  Gene set enrichment analysis  Click here for additional data file
Genes (7): DCLRE1B PIF1 SS18 SSR1 TOMM22 TRA2B UPP1

Column: crc-22-0397-s02.xlsx-Hypermethylated_DDCSvCS_IDHmut-Unnamed_128
Caption: with pathways in G2–M checkpoint, E2F and MYC targets, and inflammatory/cytokine responses (Fig. 7B; **Supplementary Table S1**)  Gene set enrichment analysis  Click here for additional data file
Genes (6): AURKA BCKDHA CAPZB MRPL9 SNRPB VDR

Column: crc-22-0397-s02.xlsx-Hypermethylated_DDCSvCS_IDHmut-Unnamed_129
Caption: with pathways in G2–M checkpoint, E2F and MYC targets, and inflammatory/cytokine responses (Fig. 7B; **Supplementary Table S1**)  Gene set enrichment analysis  Click here for additional data file
Genes (7): BRCA1 BUB1 MRPS12 PCGF5 SMARCC1 TCEA1 XPC

Column: crc-22-0397-s02.xlsx-Hypermethylated_DDCSvCS_IDHmut-Unnamed_130
Caption: with pathways in G2–M checkpoint, E2F and MYC targets, and inflammatory/cytokine responses (Fig. 7B; **Supplementary Table S1**)  Gene set enrichment analysis  Click here for additional data file
Genes (7): BUB1 HOOK3 SDHA SNRPA SSRP1 TFDP1 ZBTB16

Column: crc-22-0397-s02.xlsx-Hypermethylated_DDCSvCS_IDHmut-Unnamed_131
Caption: with pathways in G2–M checkpoint, E2F and MYC targets, and inflammatory/cytokine responses (Fig. 7B; **Supplementary Table S1**)  Gene set enrichment analysis  Click here for additional data file
Genes (7): BRCA2 BTG2 NCK2 SDHB SNRPA1 TFRC TGFB1

Column: crc-22-0397-s02.xlsx-Hypermethylated_DDCSvCS_IDHmut-Unnamed_132
Caption: with pathways in G2–M checkpoint, E2F and MYC targets, and inflammatory/cytokine responses (Fig. 7B; **Supplementary Table S1**)  Gene set enrichment analysis  Click here for additional data file
Genes (7): AURKA MAPKAPK3 SDHC SNRPB2 SORBS2 TLE3 TPI1

Column: crc-22-0397-s02.xlsx-Hypermethylated_DDCSvCS_IDHmut-Unnamed_133
Caption: with pathways in G2–M checkpoint, E2F and MYC targets, and inflammatory/cytokine responses (Fig. 7B; **Supplementary Table S1**)  Gene set enrichment analysis  Click here for additional data file
Genes (7): HSP90B1 RHBDF2 SDHD SNRPD1 TCF19 TMPO TUBGCP6

Column: crc-22-0397-s02.xlsx-Hypermethylated_DDCSvCS_IDHmut-Unnamed_134
Caption: with pathways in G2–M checkpoint, E2F and MYC targets, and inflammatory/cytokine responses (Fig. 7B; **Supplementary Table S1**)  Gene set enrichment analysis  Click here for additional data file
Genes (7): BUB1B CSRNP2 MRPS15 SNRPD2 SSH2 TOP1 TUBA4A

Column: crc-22-0397-s02.xlsx-Hypermethylated_DDCSvCS_IDHmut-Unnamed_135
Caption: with pathways in G2–M checkpoint, E2F and MYC targets, and inflammatory/cytokine responses (Fig. 7B; **Supplementary Table S1**)  Gene set enrichment analysis  Click here for additional data file
Genes (7): MRPS11 PPM1D SNRPD3 TFRC TOP2A TUBG1 WASF1

Column: crc-22-0397-s02.xlsx-Hypermethylated_DDCSvCS_IDHmut-Unnamed_136
Caption: with pathways in G2–M checkpoint, E2F and MYC targets, and inflammatory/cytokine responses (Fig. 7B; **Supplementary Table S1**)  Gene set enrichment analysis  Click here for additional data file
Genes (7): ELP1 MRPL34 SNRPG TMPO TTK TXNRD1 WASL

Column: crc-22-0397-s02.xlsx-Hypermethylated_DDCSvCS_IDHmut-Unnamed_137
Caption: with pathways in G2–M checkpoint, E2F and MYC targets, and inflammatory/cytokine responses (Fig. 7B; **Supplementary Table S1**)  Gene set enrichment analysis  Click here for additional data file
Genes (7): HIRA MRPL11 RHOT2 SOCS1 SRM TOP2A UBE2D3

Column: crc-22-0397-s02.xlsx-Hypermethylated_DDCSvCS_IDHmut-Unnamed_138
Caption: with pathways in G2–M checkpoint, E2F and MYC targets, and inflammatory/cytokine responses (Fig. 7B; **Supplementary Table S1**)  Gene set enrichment analysis  Click here for additional data file
Genes (7): PRC1 SRPK1 SUPV3L1 TNFSF9 TP53 UCK2 UNG

Column: crc-22-0397-s02.xlsx-Hypermethylated_DDCSvCS_IDHmut-Unnamed_139
Caption: with pathways in G2–M checkpoint, E2F and MYC targets, and inflammatory/cytokine responses (Fig. 7B; **Supplementary Table S1**)  Gene set enrichment analysis  Click here for additional data file
Genes (7): CCNK LATS1 NSD2 SSB TUBG1 UQCRB WARS1

Column: crc-22-0397-s02.xlsx-Hypermethylated_DDCSvCS_IDHmut-Unnamed_140
Caption: with pathways in G2–M checkpoint, E2F and MYC targets, and inflammatory/cytokine responses (Fig. 7B; **Supplementary Table S1**)  Gene set enrichment analysis  Click here for additional data file
Genes (7): HDAC3 SMC3 SSBP1 UNG UQCRC1 WRN XBP1

Column: crc-22-0397-s02.xlsx-Hypermethylated_DDCSvCS_IDHmut-Unnamed_141
Caption: with pathways in G2–M checkpoint, E2F and MYC targets, and inflammatory/cytokine responses (Fig. 7B; **Supplementary Table S1**)  Gene set enrichment analysis  Click here for additional data file
Genes (7): ARHGEF2 BTG2 TCP1 TSC22D1 UQCRC2 USP1 XPO1

Column: crc-22-0397-s02.xlsx-Hypermethylated_DDCSvCS_IDHmut-Unnamed_142
Caption: with pathways in G2–M checkpoint, E2F and MYC targets, and inflammatory/cytokine responses (Fig. 7B; **Supplementary Table S1**)  Gene set enrichment analysis  Click here for additional data file
Genes (7): CDK5R1 CUL5 CYTH2 ELOVL6 TFDP1 UQCRFS1 WEE1

Column: crc-22-0397-s02.xlsx-Hypermethylated_DDCSvCS_IDHmut-Unnamed_143
Caption: with pathways in G2–M checkpoint, E2F and MYC targets, and inflammatory/cytokine responses (Fig. 7B; **Supplementary Table S1**)  Gene set enrichment analysis  Click here for additional data file
Genes (7): C1QBP CALR CCND2 SLC7A5 TAOK2 UQCRH XPO1

Column: crc-22-0397-s02.xlsx-Hypermethylated_DDCSvCS_IDHmut-Unnamed_144
Caption: with pathways in G2–M checkpoint, E2F and MYC targets, and inflammatory/cytokine responses (Fig. 7B; **Supplementary Table S1**)  Gene set enrichment analysis  Click here for additional data file
Genes (7): CCND3 CCT3 CDC7 CENPM KIF3B SLC7A5 VDAC2

Column: crc-22-0397-s02.xlsx-Hypermethylated_DDCSvCS_IDHmut-Unnamed_145
Caption: with pathways in G2–M checkpoint, E2F and MYC targets, and inflammatory/cytokine responses (Fig. 7B; **Supplementary Table S1**)  Gene set enrichment analysis  Click here for additional data file
Genes (7): ARHGAP29 ARPC5L CCNG1 CDC45 DSCC1 GRPEL1 TUFM

Column: crc-22-0397-s02.xlsx-Hypermethylated_DDCSvCS_IDHmut-Unnamed_146
Caption: with pathways in G2–M checkpoint, E2F and MYC targets, and inflammatory/cytokine responses (Fig. 7B; **Supplementary Table S1**)  Gene set enrichment analysis  Click here for additional data file
Genes (7): CANX CASP7 DCTPP1 H2AC25 KIF23 RAD54L TYMS

Column: crc-22-0397-s02.xlsx-Hypermethylated_DDCSvCS_IDHmut-Unnamed_147
Caption: with pathways in G2–M checkpoint, E2F and MYC targets, and inflammatory/cytokine responses (Fig. 7B; **Supplementary Table S1**)  Gene set enrichment analysis  Click here for additional data file
Genes (7): BCAR1 CUL4A EI24 PIK3R3 SLC25A11 SMC6 U2AF1

Column: crc-22-0397-s02.xlsx-Hypermethylated_DDCSvCS_IDHmut-Unnamed_148
Caption: with pathways in G2–M checkpoint, E2F and MYC targets, and inflammatory/cytokine responses (Fig. 7B; **Supplementary Table S1**)  Gene set enrichment analysis  Click here for additional data file
Genes (7): BHLHE40 CUL3 E2F8 KIF20B SLC25A12 TRAF4 UBE2E1

Column: crc-22-0397-s02.xlsx-Hypermethylated_DDCSvCS_IDHmut-Unnamed_149
Caption: with pathways in G2–M checkpoint, E2F and MYC targets, and inflammatory/cytokine responses (Fig. 7B; **Supplementary Table S1**)  Gene set enrichment analysis  Click here for additional data file
Genes (7): ANP32E CCP110 ESPL1 SAP30 SUCLG1 UBE2L3 USO1

Column: crc-22-0397-s02.xlsx-Hypermethylated_DDCSvCS_IDHmut-Unnamed_150
Caption: with pathways in G2–M checkpoint, E2F and MYC targets, and inflammatory/cytokine responses (Fig. 7B; **Supplementary Table S1**)  Gene set enrichment analysis  Click here for additional data file
Genes (7): CD81 CEP57 DIAPH3 PRP4K PSMG1 SUCLA2 USP1

Column: crc-22-0397-s02.xlsx-Hypermethylated_DDCSvCS_IDHmut-Unnamed_151
Caption: with pathways in G2–M checkpoint, E2F and MYC targets, and inflammatory/cytokine responses (Fig. 7B; **Supplementary Table S1**)  Gene set enrichment analysis  Click here for additional data file
Genes (7): ATP6V0E1 CCNA2 CDCA3 DOCK4 EIF4H POM121 SERPINH1

Column: crc-22-0397-s02.xlsx-Hypermethylated_DDCSvCS_IDHmut-Unnamed_152
Caption: with pathways in G2–M checkpoint, E2F and MYC targets, and inflammatory/cytokine responses (Fig. 7B; **Supplementary Table S1**)  Gene set enrichment analysis  Click here for additional data file
Genes (6): CCNF GMPS KNTC1 MXD3 RHOT2 XPO1

Column: crc-22-0397-s02.xlsx-Hypermethylated_DDCSvCS_IDHmut-Unnamed_153
Caption: with pathways in G2–M checkpoint, E2F and MYC targets, and inflammatory/cytokine responses (Fig. 7B; **Supplementary Table S1**)  Gene set enrichment analysis  Click here for additional data file
Genes (6): CCNT1 CNBP COX7A2L DLGAP5 GINS4 SQSTM1

Column: crc-22-0397-s02.xlsx-Hypermethylated_DDCSvCS_IDHmut-Unnamed_154
Caption: with pathways in G2–M checkpoint, E2F and MYC targets, and inflammatory/cytokine responses (Fig. 7B; **Supplementary Table S1**)  Gene set enrichment analysis  Click here for additional data file
Genes (6): BRMS1L CANX CKAP5 EIF2S2 PRC1 TIMM50

Column: crc-22-0397-s02.xlsx-Hypermethylated_DDCSvCS_IDHmut-Unnamed_155
Caption: with pathways in G2–M checkpoint, E2F and MYC targets, and inflammatory/cytokine responses (Fig. 7B; **Supplementary Table S1**)  Gene set enrichment analysis  Click here for additional data file
Genes (6): ARHGEF11 ATP6V1F CDC45 NAA38 SKAP2 YTHDC1

Column: crc-22-0397-s02.xlsx-Hypermethylated_DDCSvCS_IDHmut-Unnamed_156
Caption: with pathways in G2–M checkpoint, E2F and MYC targets, and inflammatory/cytokine responses (Fig. 7B; **Supplementary Table S1**)  Gene set enrichment analysis  Click here for additional data file
Genes (6): BUB3 CCNF CDK1 COX5A EIF3B PHF5A

Column: crc-22-0397-s02.xlsx-Hypermethylated_DDCSvCS_IDHmut-Unnamed_157
Caption: with pathways in G2–M checkpoint, E2F and MYC targets, and inflammatory/cytokine responses (Fig. 7B; **Supplementary Table S1**)  Gene set enrichment analysis  Click here for additional data file
Genes (6): ATP6V1G1 AURKB CCNG1 EIF3D PPM1D TLK1

Column: crc-22-0397-s02.xlsx-Hypermethylated_DDCSvCS_IDHmut-Unnamed_158
Caption: with pathways in G2–M checkpoint, E2F and MYC targets, and inflammatory/cytokine responses (Fig. 7B; **Supplementary Table S1**)  Gene set enrichment analysis  Click here for additional data file
Genes (6): CCT6A CDC27 EED EIF3J MTRF1 NOLC1

Column: crc-22-0397-s02.xlsx-Hypermethylated_DDCSvCS_IDHmut-Unnamed_159
Caption: with pathways in G2–M checkpoint, E2F and MYC targets, and inflammatory/cytokine responses (Fig. 7B; **Supplementary Table S1**)  Gene set enrichment analysis  Click here for additional data file
Genes (6): CD9 CDC42 PABPC4 PTTG1 SMC3 TOMM70

Column: crc-22-0397-s02.xlsx-Hypermethylated_DDCSvCS_IDHmut-Unnamed_160
Caption: with pathways in G2–M checkpoint, E2F and MYC targets, and inflammatory/cytokine responses (Fig. 7B; **Supplementary Table S1**)  Gene set enrichment analysis  Click here for additional data file
Genes (5): DDX18 EEF1E1 MFN2 RPS6KA5 ZW10

Column: crc-22-0397-s02.xlsx-Hypomethylated_DDCSvCS_IDHmut-SigGenesInSet
Caption: with pathways in G2–M checkpoint, E2F and MYC targets, and inflammatory/cytokine responses (Fig. 7B; **Supplementary Table S1**)  Gene set enrichment analysis  Click here for additional data file
Genes (10): AKT3 ARL4A CDH13 CDKN1C GNPDA1 OPTN STK25 TOM1L1 TROAP TSPAN5

Column: crc-22-0397-s02.xlsx-Hypomethylated_DDCSvCS_IDHmut-Unnamed_6
Caption: with pathways in G2–M checkpoint, E2F and MYC targets, and inflammatory/cytokine responses (Fig. 7B; **Supplementary Table S1**)  Gene set enrichment analysis  Click here for additional data file
Genes (10): ABCA9 CDKN1C CDKN2A CHAF1A CITED2 DNM1L MRPS31 SLC25A13 TRIM10 TXNRD2

Column: crc-22-0397-s02.xlsx-Hypomethylated_DDCSvCS_IDHmut-Unnamed_7
Caption: with pathways in G2–M checkpoint, E2F and MYC targets, and inflammatory/cytokine responses (Fig. 7B; **Supplementary Table S1**)  Gene set enrichment analysis  Click here for additional data file
Genes (8): CDKN2B CITED2 CYP46A1 NDRG1 NQO1 OPTN SCAMP3 SMC4

Column: crc-22-0397-s02.xlsx-Hypomethylated_DDCSvCS_IDHmut-Unnamed_8
Caption: with pathways in G2–M checkpoint, E2F and MYC targets, and inflammatory/cytokine responses (Fig. 7B; **Supplementary Table S1**)  Gene set enrichment analysis  Click here for additional data file
Genes (10): ADAM10 BPNT1 DLC1 EFHC1 ERCC2 G3BP1 HACL2 IFITM3 NDRG1 RCL1

Column: crc-22-0397-s02.xlsx-Hypomethylated_DDCSvCS_IDHmut-Unnamed_9
Caption: with pathways in G2–M checkpoint, E2F and MYC targets, and inflammatory/cytokine responses (Fig. 7B; **Supplementary Table S1**)  Gene set enrichment analysis  Click here for additional data file
Genes (10): ARFGEF2 BATF CDR2 DDX39A DHCR24 FES KDELR3 MERTK PIAS3 RACK1

Column: crc-22-0397-s02.xlsx-Hypomethylated_DDCSvCS_IDHmut-Unnamed_10
Caption: with pathways in G2–M checkpoint, E2F and MYC targets, and inflammatory/cytokine responses (Fig. 7B; **Supplementary Table S1**)  Gene set enrichment analysis  Click here for additional data file
Genes (10): ALDH1L1 BAIAP2 CAVIN3 CELF2 CENPA DIO2 FGL2 RER1 SBNO2 TRAIP

Column: crc-22-0397-s02.xlsx-Hypomethylated_DDCSvCS_IDHmut-Unnamed_11
Caption: with pathways in G2–M checkpoint, E2F and MYC targets, and inflammatory/cytokine responses (Fig. 7B; **Supplementary Table S1**)  Gene set enrichment analysis  Click here for additional data file
Genes (10): ABCA1 AP2M1 CDKN2C COL5A1 FTCD FTL RBCK1 RBPMS SLC19A2 SMPDL3A

Column: crc-22-0397-s02.xlsx-Hypomethylated_DDCSvCS_IDHmut-Unnamed_12
Caption: with pathways in G2–M checkpoint, E2F and MYC targets, and inflammatory/cytokine responses (Fig. 7B; **Supplementary Table S1**)  Gene set enrichment analysis  Click here for additional data file
Genes (10): ABCA2 AP2S1 CDKN3 CISH ERMAP GCLC KDELR3 KLF6 MXD4 TENT4A

Column: crc-22-0397-s02.xlsx-Hypomethylated_DDCSvCS_IDHmut-Unnamed_13
Caption: with pathways in G2–M checkpoint, E2F and MYC targets, and inflammatory/cytokine responses (Fig. 7B; **Supplementary Table S1**)  Gene set enrichment analysis  Click here for additional data file
Genes (10): ADD1 CLCN3 COL6A1 CP EGLN3 EPHX2 GLRX PTPN21 SYNCRIP TXNIP

Column: crc-22-0397-s02.xlsx-Hypomethylated_DDCSvCS_IDHmut-Unnamed_14
Caption: with pathways in G2–M checkpoint, E2F and MYC targets, and inflammatory/cytokine responses (Fig. 7B; **Supplementary Table S1**)  Gene set enrichment analysis  Click here for additional data file
Genes (10): ABCA3 B4GALT7 CENPA CLCN3 CLTC CSRP2 GPX3 KLF6 MGLL PLK2

Column: crc-22-0397-s02.xlsx-Hypomethylated_DDCSvCS_IDHmut-Unnamed_15
Caption: with pathways in G2–M checkpoint, E2F and MYC targets, and inflammatory/cytokine responses (Fig. 7B; **Supplementary Table S1**)  Gene set enrichment analysis  Click here for additional data file
Genes (10): ACSL1 ADD3 BLCAP CCN2 CENPF COL5A1 COPB1 GPX4 MAP3K8 MBOAT2
